Gene lists read by software from the paper's tables and supplementary files (Rummagene). Names were converted to human gene symbols, whatever the organism studied; row order is not kept.

Genes (30): AKT1 ALB BCL2L1 CASP3 CCND1 CTNNB1 CXCL8 EGF EGFR ESR1 FOS HIF1A IL6 JUN MAPK1 MAPK14 MAPK3 MAPK8 MMP9 MYC NFKBIA PTEN PTGS2 RB1 RELA STAT1 STAT3 TNF TP53 VEGFA
Column: IJMICRO2025-2273986.nxml-Table_3-Gene_name

Paper: PMC11955292
